Paper: PMC12605225 (part 4 of 6)
Gene lists read by software from the paper's tables and supplementary files (Rummagene). Names were converted to human gene symbols, whatever the organism studied; row order is not kept.

Column: mmc2.xlsx-Sheet1-Unnamed_47
Genes (1244): EXOC7, SPIN2B, TXNL4A, PDCD2L, KIF3B, EP300, ZFP42, NCAPD2, UBXN2B, TEX11, PRKCB, SIRT2, CSNK1A1, USP29, PIWIL3, CENATAC, CDK5R1, NLRP5, BEX2, SEPTIN8, UPF1, SEPTIN6, PIN1, ITGB1, RNF112, CAMK2A, MPLKIP, NOP53, TUBA3C, NPM1, MOS, SNX33, HAUS6, KIF15, MCMDC2, ROCK2, UBE2I, IQGAP1, PPP1R1C, KLHDC3, MDC1, INO80, NSMCE2, CCNF, SPDYA, BCCIP, CHMP1B, DYNLT1, TUBB1, PRDM5, CLTCL1, CDK2, CKAP5, XPC, CRADD, MASTL, RCBTB1, MTCL2, CLSPN, FAM9A, PAX6, CTDNEP1, AJUBA, RAD21L1, FANCD2, RFPL1, CACUL1, PTEN, TRIM39, TM4SF5, TUBA3D, INIP, MMS19, LATS1, ANAPC11, LIF, CENPT, MZT1, HOXA13, RFWD3, PARD3B, TNKS, KIF25, ACTR2, CENPN, RAD50, ARHGEF2, RGS14, RPL10L, CCNI, CLIP1, RAB11FIP3, KIF18A, GOLGA2, PHF13, CDC5L, SRPK1, KLK10, TRIM21, CTCF, AUNIP, AURKB, MAU2, RAB6C, CDCA8, SMC1A, ARF1, SNX18, POLE, UTP14C, KCTD11, HDAC8, ERH, SUGT1, TMOD3, CEP250, PAFAH1B1, HTT, RABGAP1, ANAPC15, ANAPC16, CHAF1B, RHNO1, KIF22, SMPD3, USH1C, ABRAXAS1, NDP, CDCA2, CUL4B, TRIAP1, SEPTIN12, MAP1S, STK10, CABLES1, BRCA2, CIT, RASSF1, TRIM75, RTTN, TRIM36, CUL7, MAPK6, KIF20A, CEP152, PRAP1, CENPW, RBL1, KMT5A, MAPRE1, MAD2L1, FES, NEK6, CHAF1A, CENPX, CDC6, RBM46, BRCC3, PTPRC, TAF2, ROPN1B, EXD1, RHOB, MAP3K8, GSPT2, ING2, CALM3, TTYH1, CENPC, LZTS1, STK11, WNT10B, CDK1, PKN2, REEP4, NEDD1, CDC27, KATNA1, CETN2, NES, NABP1, APPL2, KIF4B, TOP3B, SETDB2, ERCC6L, NAA60, CDKN2A, TAF1, MCM8, WDHD1, CCNO, AURKA, AKAP8, TEX14, FIGN, NOX5, PLK4, GPSM2, RTKN, RASA1, TUBB2B, MAPK4, MUC1, PLK1, HJURP, CDC25A, SGSM3, SEPTIN9, CUL2, ENKD1, TERF2, TMPRSS11A, BOD1, PLK2, EIF4EBP1, NEK7, PSRC1, TTK, THAP5, EPB41L2, SEPTIN5, MYH9, SHOC1, SMC4, MYH10, ZWINT, CCNP, ACTR3, CENPS, STAG2, SPATA22, FYRD1, CCNB1IP1, SKA2, CCDC57, AHR, STAG3, ABCB1, TEX15, NSUN2, APPL1, EML3, NBN, SDCCAG8, MND1, TUBB4A, HMG20B, EID1, SPO11, PINX1, SON, RMI1, ANAPC10, TRNP1, CTCFL, MCM5, CASP2, CATSPERZ, TAF10, ATM, E2F3, INTS13, MTCL1, FANCI, TIMELESS, NEK2, PKD2, CNTRL, CHMP6, DYNC1H1, HAUS7, GAK, TICRR, ESCO1, RAD9A, OSGIN2, ZCWPW1, PLCB1, CEP55, CEP63, PSMC3IP, CUL4A, MCM3, TUBB4B, ALKBH4, NUP37, PPP2R2D, PIWIL4, TOPBP1, H2AX, LIG1, EZR, RBM7, PABIR1, TP53BP2, PIWIL1, NDC1, FZR1, CDC7, MCIDAS, SLX4, MAPK3, CDK11B, CCND2, NR3C1, DCDC1, INSC, DAB2IP, CGREF1, IQGAP3, CCNA2, ODF2, BTBD18, BRME1, NIN, NUDC, KLHDC8B, SLC25A5, M1AP, FBXO43, INCENP, ANAPC7, UHRF1, TUBG1, GAS1, FBXL15, BRSK1, REEP3, TOP2A, LATS2, ECRG4, BRIP1, RAD51C, KIAA0753, TDRD1, SLC26A8, PIM3, CAPN3, AZI2, FBXO31, ERCC2, ANAPC2, UBB, MKI67, SIAH1, ZBED3, ACTR8, AURKC, GATA6, GINS1, EXOC3, BEX4, PPP1CC, CDCA3, TP53, CALM1, RBBP4, FIRRM, FSD1, KLHL22, TUBGCP3, DNMT3L, NTMT1, SPIN2A, USP17L2, MELK, TOP1, PSMG2, PKHD1, PDCD6IP, MAP4, RPS6KA3, ZNF541, XRCC2, CYP27B1, CEP164, PARD6A, STEAP3, SMC3, SPTBN1, SEPTIN4, DCTN6, DUSP1, RBBP8, BOD1L2, CENPE, KIF11, NUPR2, EPS8, CDK7, BLM, HSF2BP, AVPI1, CHEK2, UNC119, CETN1, C9orf78, KIFC1, CREBL2, KMT2E, CEP68, MEIKIN, ANAPC4, ZFYVE19, MAPK7, CDC25C, RASSF2, CDKN1A, CEP85, SGO1, E2F8, CNTD1, BABAM1, PIDD1, URGCP, CCDC102B, WAPL, TAOK3, E4F1, CHMP1A, TUBB2A, VASH1, TUBB8, BUB1, RAB35, CCDC61, CDKN3, GSPT1, RIOK3, USP26, ANK3, PRPF40A, CNTROB, WNT5A, MAPK13, HMCN1, CINP, RIF1, BLCAP, CYP26B1, SEPTIN7, TUBGCP2, HAUS8, EXOC5, MEI4, HNRNPU, MAPRE2, PRC1, RPS27L, KLHL13, SRC, CDC73, TUBGCP6, MED1, NUP43, DDIT3, TACC1, MNS1, SGO2, GML, RAD54L, PCM1, CDC25B, ABL1, RPS6KB1, ZNF207, CCNJ, GTF2B, FANCM, TUBGCP5, MAP9, ARL2, FOXJ3, DDX4, ROCK1, SIRT7, BBS4, KIFC2, EXOC6, PBRM1, CLASP2, MCTS1, PCNP, SPDL1, CDK11A, EIF4E, HEPACAM2, CHMP4B, KIF2C, CCNE2, PPP1CA, TUBA1C, LIMK2, CAMK1, CROCC, DDX3X, DIS3L2, MCMBP, RINT1, YTHDF2, P3H4, ANKFN1, TACC3, RAD51B, TBCD, ORC1, ZNF324, CUL3, PPP1R12A, CHAMP1, SDE2, CHFR, MARVELD1, EXOC8, ZNF503, SPAST, ORC4, OFD1, CENPP, CHD3, WTAP, KAT2B, SEPTIN3, NCAPG2, NFIB, E2F7, DCTN2, TUBB, PPM1D, RAD51, HACE1, CHMP3, SASS6, AMBRA1, SETMAR, GNAI2, DTL, CTNNB1, WASHC5, EREG, NOLC1, MAJIN, NAE1, ZNRD2, C1orf146, SPIN1, CENPQ, CENPU, CHEK1, PRICKLE1, BABAM2, TET2, BRINP1, VPS4B, TDRD12, ZW10, TUSC2, SPICE1, MCM4, TLE6, WEE1, OIP5, EZH2, NUSAP1, DMRTC2, ITGB3BP, TPPP, CCP110, PDE4DIP, CDC16, TEX19, AHCTF1, NUP62, PCNT, CCNA1, AAAS, TESMIN, TREX1, MEIOC, BECN1, TUBD1, HUS1B, ANAPC1, TUBGCP4, HORMAD1, USP2, SEPTIN11, RAD9B, RAD21, FAM32A, MCPH1, CDK4, NEK4, LPIN1, FEN1, BUB3, RCC2, MEIOB, MBTPS2, NCAPH, NABP2, TTC28, SAC3D1, PLK5, SMC5, NFIA, POC1B, KLHL21, POLDIP2, PCNA, TTC19, BRINP3, CDKN1C, TUBE1, KCTD19, DNM2, KNSTRN, HGF, TOP2B, IQGAP2, HASPIN, CDKN2D, MARF1, MCM6, TUBA4B, CDK5RAP3, WBP2NL, PRDM9, RACGAP1, MSH4, RPS3, DMC1, MAPK1, BORA, RBM38, PBK, STOX1, SPC24, CDC123, DEUP1, ANKLE1, MEIOSIN, PMF1, ATF2, TRIM71, TBCE, MYBL1, BIRC5, RPA4, HORMAD2, ZBTB17, NEK1, CEP135, CKS2, RNF2, KHDRBS1, BIN3, ASZ1, THAP1, TENT4B, EME2, PIAS1, ENTR1, GNAI1, ARHGEF10, ING1, RAE1, CDK14, BRCA1, PRKCE, CCNB1, RNF8, DSN1, USP37, CKAP2, UBE2L3, OVOL1, NUF2, POLA1, GINS3, USP3, ANAPC5, EDNRA, MEI1, CCNH, HAUS4, CEP295, DUSP13B, TLK2, DCTN1, CENPI, WNT4, CCDC69, TUBA1A, BANP, TMEM250, HCFC1, CDK2AP1, CENPV, MLF1, SIK1, CCAR1, RALB, WDR6, KLHL18, USP8, BIRC6, CDC14A, SPRY2, SYCE3, RB1CC1, KDM8, PSMA8, WDR62, STAG1, PTTG2, LMLN, HDAC3, DCTN3, RECQL5, OOEP, PIMREG, CCNC, CEP44, BOLL, CHMP4C, ECT2, FBXW7, UBE2C, MITD1, SKP2, TUBG2, CDT1, BANF1, KIF18B, CHMP5, ANAPC13, GAS2, LCMT1, NAA50, GADD45GIP1, NCAPH2, NEK11, CCNY, NIPBL, PML, DONSON, NEUROG1, HFM1, SPIRE2, FMN2, PHB2, EXOC6B, HUS1, CCNE1, KPNB1, ZNF830, NDC80, CKS1B, WASL, TXNIP, SYCP2L, RPL23, PDS5B, TUBA4A, PTP4A1, STIL, PPP6C, WRN, PTPA, RNF212, MICAL3, CUZD1, TDRKH, STK33, ATAD5, CCAR2, CDC23, HELLS, CENPL, APEX2, PAK4, HMGA2, MOV10L1, CENPF, TPD52L1, NUDT15, TTN, PRR5, SENP5, VPS4A, CHTF18, TAOK1, ZMYND11, ANLN, RAN, MAEL, SYCP1, CCNI2, NSFL1C, CDK20, DIAPH3, RASSF4, DDB1, RGS2, RB1, KLLN, SUN1, PDS5A, TERB2, GEM, SMC1B, MCM7, MRPL41, SUN2, GPSM1, TUBA3E, REC8, UBR2, CDK5RAP2, CSNK2A1, SETD2, CUL1, MISP, ZNF16, CDC34, RPL24, CDC26, DBF4B, LZTS2, EME1, IST1, GTSE1, TFDP2, KASH5, FANCA, CLTA, KATNB1, KIF2B, BTN2A2, TOP3A, NDEL1, RPA2, PTTG1, SPOUT1, CDC45, EXOC2, PHGDH, LMNA, ABRAXAS2, FKBP6, CDKN1B, PIWIL2, FAM9C, SLC25A31, RMDN1, TRAPPC12, CECR2, FAM110A, PELO, NCAPG, EPB41, PRCC, HEPACAM, CEP120, EML1, APC, CCNJL, NPAT, RCC1, CENPK, IKZF1, SUV39H1, MNAT1, PPP2CA, PHF8, KIF2A, KIF14, NPPC, PBX1, CHMP4A, MYB, RTEL1, ERCC4, NASP, DDX11, LLGL2, FOXO4, CALM2, SPECC1L, MAPK12, PKMYT1, CYLD, TEX12, CABLES2, RUVBL1, KNL1, MARK4, APP, SPATA17, RHOA, CTDP1, KIF13A, CCNT2, EIF2AK4, CCND1, SSNA1, SHCBP1L, HSPA2, NDE1, NEK3, MAP10, TAOK2, SMC2, ZC3HC1, BRDT, CDCA5, RAD51AP1, POC5, SYCE2, MAD1L1, KIF20B, PLEC, CDK6, CCNDBP1, LSM14A, PPP1CB, MTBP, CSNK2A2, USP39, RSPH1, USP44, MYC, CEP72, ENSA, STMN1, SYCP2, CDC20, IK, TOP6BL, MBTPS1, PRNP, AKAP8L, BAP1, CCNG2, CGRRF1, ARL8B, CCNB2, PSMD13, STAMBP, KLHL9, SPAG8, NCOR1, RHOC, IFFO1, BUB1B, CIAO2A, UHRF2, RPS6KA1, FOXN3, STRADA, FOXJ2, RAD51D, CENPM, KIF4A, DDIAS, UIMC1, NEDD9, CIAO2B, MLH1, RAD17, SPDYC, PIM2, CDKN2B, RGCC, SEPTIN10, TUBB3, PPP2R1A, CHMP7, MTA3, STARD9, PARD3, TPR, BRINP2, SACK1D, FAM107A, RACK1, PLK3, CDK3, GMNN, ESCO2, MIS18BP1, RPA1, TP73, LLGL1, MAP3K11, DLGAP5, LIG3, ARF6, ATRX, MSH6, MAP3K20, KLHL42, CSAG1, PRR19, CNTLN, PPP3CA, LRRCC1, BRSK2, C2CD3, H1-8, TLK1, UBA3, PIK3C3, KIF23, DBF4, MDM2, ANKRD31, SEPTIN1, FAM9B, ACVR1B, NRDE2, ZWILCH, CCND3, RAB11A, USP33, INSM1, EDN1, EXO1, TACC2, MRE11, SPAG5, SYF2, MYOG, MCM2, TXNL4B, CDKN2C, TXLNG, MLH3, PTPN6, RALA, RAD54B, LIN54, SIAH2, LIG4, ID4, PCLAF, FOXM1, UBE2A, SMARCB1, MAD2L2, DYNLT3, GMNC, SPIRE1, DLG1, TIPIN, SLC39A5, CCNG1, BRD7, CDC14B, ARPP19, CHTF8, CETN3, STRADB, RHOU, MIS12, TUBA1B, PLD6, CCNT1, KIZ, DCAF13, KIF3A, KRT18, TSPYL2, FBXW11, CCDC42, SEPTIN14, AGO4, CFL1, ZPR1, WAC, NCAPD3, PSME3, UVRAG, CEP126, WRAP73, BCAT1, IHO1, USP9X, MAEA, SEPTIN2, ING4, PIM1, ESPL1, MYBL2, DNA2, VCP, TUBB6, PPP2CB, UXT, CEP192, RTF2, GNAI3, MRNIP, TERF1, EVI5, HAUS3, RNF212B, SMARCAD1, TUBAL3, CHORDC1, MAPRE3, INTS3, ARL3, SSX2IP, SNX9, TADA3, DSCC1, PYHIN1, HINFP, STRA8, KAT5, USP22, FGF8, TUBA8, CCDC124, VRK1, RRS1, EHMT2, CLTC, YEATS4, ZBTB49, CHMP2A, NLE1, EFHC1, CENPH, TAF1L, GPER1, JTB, BAG6, TRIP13, NUMA1, ZFYVE26, SYCE1L, BROX, EXOC1, SBDS, FLNA, PPP5C, SKA3, PIBF1, CLASP1, RBL2, GADD45A, KIAA1614, FBXO5, GPR132, KNTC1, TRIOBP, CENPO, FBXL7, DMTF1, YTHDC2, SAPCD2, HAUS1, DYNC1LI1, PRKCD, SUV39H2, PPME1, LIN9, MIS18A, SYCE1, TK1, FGF10, SKA1, MUS81, PRKDC, DAZL, LIPA, TSG101, RAD1, PARD6B, TPX2, TDRD9, BARD1, HAUS2, SEH1L, CCNB3, DYRK3, CUL5, STAT5B, IER3, RPL26, BCL2, CCPG1, CSNK1D, EML4, MSH2, CIAO1, GJA1, CCSAP, ASPM, ZSCAN21, POGZ, PARD6G, BCL2L11, CIB1, SPRY1, USP16, RIOK2, ARL8A, TENT4A, NEK9, CD2AP, REC114, HAUS5, GIGYF2, EXOC4, ANKLE2, UBE2S, TERB1, CEP131, CASP8AP2, SLC16A1, CENPA, ZNF318, DCLRE1A, UBE2B, CHMP2B, FIGNL1, MSH5, ANXA11, ANKRD53, TUBB8B, NPR2, NSL1, WEE2, CPAP, DMRT1, PRKCA, SPC25, CCNK, SYCP3

Column: mmc2.xlsx-Sheet1-Unnamed_48
Genes (1281): SYNGR2, SNX27, PPT1, PLA2G3, HOOK2, INTU, MAP4K2, AMPH, PLA2G5, DOCK1, WASHC1, RAB6A, SNX16, GABARAPL2, ALS2, NCKIPSD, FCHSD2, SYNDIG1, YIPF1, VPS35, LRSAM1, RAB13, AP3B2, CACNG8, RAB26, GCGR, VPS37D, BRSK1, PRSS12, STX16, SRCIN1, KIT, ABCC4, SCYL2, TMED1, AP2B1, MTM1, CCZ1, GRK2, MCFD2, SAR1B, OLR1, GULP1, SEPTIN5, CYTH2, PRKCD, SYN3, ATL2, KRT18, SPAST, CLN5, WAS, NSG2, SEC24B, DOP1A, IL10RA, ACKR2, SYT12, STAB1, TBC1D10A, TPCN2, STAB2, TUSC2, ALMS1, RIMS3, ARRB2, SYT4, CACNG4, SAG, ARL5B, GAS6, TVP23C, KLHL12, CLEC7A, TMED10, MYO1C, TRAPPC2B, RBSN, ITGAL, PI4KB, UBAP1, PIP5K1C, BLOC1S6, SEC22A, KIF1A, NECAP1, BSN, AP1AR, CNIH4, GRIP2, BCAP29, ARF5, ARRB1, LYN, CLTB, CEP19, ERC1, VPS41, OSBPL1A, TEX261, CHMP1A, ASB15, NOTCH1, TMED6, COG4, VPS13A, SYNGR3, CARMIL1, VPS50, SYT6, VAMP5, CHMP4A, SNX30, GDI1, GBF1, APP, DGKD, PEG10, GRIA1, MYO18A, WASF1, MYO1B, RAB35, TBC1D10B, ZW10, PRICKLE1, AP1S3, TMEM167B, TFRC, ATP6V0D1, ARFGAP2, RAB7A, ACHE, OCIAD1, HOOK3, NLGN4Y, ARHGAP27, SCN11A, ADGRB1, HIP1R, BTK, FNBP1, VPS26B, EXOC3, STARD3, SFT2D2, CSNK1G2, PLEKHF2, LRPAP1, AP4M1, EPS15, RHOBTB1, STX18, ANKRD50, VPS4B, MYO7B, VTA1, MAGI2, LIMK1, ACKR4, BLTP1, RABEP2, TRAPPC5, PCDHGA3, STEEP1, CAP1, ATG14, LIN7C, EXOC6, CLEC4F, MILR1, VTN, EXOC8, HMGB1, MAPK1, CD320, WASF2, RAB44, RAB11FIP2, CTBP1, CCR2, CNIH1, ASGR2, COPG2, P2RX1, RAC1, APLP1, RUFY1, RILP, SGIP1, CEACAM4, VAPA, EXOC5, LIN7A, CLEC16A, PLD2, EPN2, RAB2B, CD9, SYN2, CTAGE9, COPS5, ADM, PITPNB, AGER, NCF4, UBE2O, CEP83, TRIM72, PTGDR, TRAPPC4, NDRG4, ARL5A, VPS13B, SNX32, SNX2, ANK3, VAMP4, ANKFY1, SEC16A, TMED7, CTBP2, ATP13A2, VPS52, DENND1B, GP2, GPIHBP1, CCL8, LRRTM1, HOOK1, TYRO3, BLTP3B, SCARB2, GOLPH3, CLEC10A, TRIM27, CCDC91, AKTIP, GIT2, COPE, SCRN1, RAB7B, MRC1, FCMR, CIDEB, RINL, VPS11, BIN1, MAPK8IP1, YIPF2, RAP1A, VAV1, DRD2, SYNJ1, CDC42, MERTK, HMGXB4, TRIM23, COPZ2, GOLGA4, SH3BP4, GCC2, TBC1D10C, TFR2, HTR1B, SORL1, RAB6D, CLTRN, ELMO2, STAM2, TBC1D2B, RAB32, FOLR1, TMEM50A, PHETA1, PLEKHJ1, AP5S1, LMAN2, FCN3, AHSG, ADORA2B, IGF1R, CNN2, LIN7B, SURF4, MYO1G, PLEK, NME1, CEBPE, YIF1A, TMED3, ELMO1, ARF1, MFGE8, RASSF9, CD163, WIPI1, STX2, WASHC2A, SYP, CACFD1, EXPH5, LLGL1, RAB4A, ARL1, LLGL2, SEC31B, AP2A1, SYT5, RAB41, UNC13D, ELANE, ARFRP1, CES1, RAB31, VPS33B, CLSTN1, TRAPPC13, CTAGE4, VAMP3, LRP3, P2RY6, S100A13, CDH2, STXBP5L, LRP6, SCFD1, ARL11, XKR8, CREG1, MIA3, DPYSL2, VAPB, PREPL, GRP, FCER1G, SFT2D1, CPLX3, GDI2, EXOC7, WASHC4, MYO1A, EPG5, LAT2, MIA2, GRB2, PACSIN1, MSR1, CTTN, ABCA12, CCR1, GAPVD1, RIMS2, SCYL1, TBC1D17, PRKN, SLC10A7, SFT2D3, RAB11FIP5, TRAPPC12, RIC1, ARFGAP3, RAB9A, CSNK1G3, USE1, CADPS, EXOC3L1, FCER2, NEURL3, LGALS3BP, STX19, PIK3CD, DOCK2, PIK3C3, STX11, SOX30, DENND5A, FUZ, RAB1A, SYT9, PRKCI, CPLANE2, LMAN1L, PIP4K2B, RAB29, BLOC1S1, LRP2, P4HB, CLTA, TOM1, ICAM3, STXBP6, CTAGE6, PPP6C, GSN, ADRB2, SHH, GHR, HPS1, MLC1, MET, ADAMTS9, COPZ1, VAMP1, RAB39B, DNM2, SYT2, GAK, ALOX15, NEURL1B, CDX2, RAB38, PSTPIP1, EHBP1, XKR9, CLTC, TRAPPC2, EXOC3L2, NEDD4, SYNRG, OPHN1, SNX10, ATP6V1B1, DNER, TMEM79, USO1, SNX19, ZP4, GOLGA2, HPS4, RAB10, AP3S2, ENTHD1, SCARA3, EPN1, CXCR1, SEC23IP, AMN, STXBP5, PIGR, YIPF6, PTAFR, TVP23A, USP20, VAV3, SLC32A1, ATP6V1B2, COG6, VPS4A, LMTK2, RALB, CLASP2, OTOF, PTPN23, ARHGAP12, FCHO2, NBAS, RPH3AL, KDELR3, MON1B, EVI5, HAP1, TSPAN18, LRRC7, VPS16, LMBR1L, DTX3L, DOC2A, OSBPL5, ARL14, ATP6V0A4, SH3BP1, USP33, RIN3, TPRG1L, ANXA1, MRGPRX2, DCLK1, APOE, WASHC5, RUBCNL, RAB5A, ZFYVE9, EHD3, RASEF, ALS2CL, AP2M1, TH, BLOC1S5, RAB43, SYT8, GPR107, ATP6V1D, SFTPD, TNK2, GGA2, ARL3, PIK3CB, TBC1D5, PACSIN2, ATL3, RIMS1, KXD1, AP4B1, SYT10, TRAPPC11, RAB11A, FYN, RAMP3, NAPA, MVB12A, MAPK3, HSPA8, ARAP3, AIF1, STX7, P2RX7, SLC17A7, SNAP23, ENDOU, ANXA8L1, DMBT1, ZFPL1, LAPTM4B, CRYBA1, SCAMP5, CANX, RAB9B, AP3D1, RAB20, PHETA2, FCGR2B, TRAPPC3L, ARF3, TBC1D24, NLGN4X, RNASEK, SCARF2, DRD3, RAB5B, PTK2, DENND2A, DOC2B, ATP9B, FCHO1, STX12, SCIN, AP2S1, PREB, KDELR2, SYT15, SLC17A6, SNAP25, DPP4, GIT1, NCF2, VTI1A, ATP9A, SLC18A2, COG1, ERC2, STARD3NL, BECN1, SCAMP2, BRSK2, TRAPPC9, AP3M2, COG2, DENND3, SCRIB, WDR11, SH3KBP1, TULP1, PICALM, VLDLR, SNAP91, SNX9, TMED5, DOP1B, RANGRF, ICAM5, TSG101, KLHL20, STX8, ATP6V1F, TNFAIP2, ATP6V1G1, VPS54, CD302, SEC24C, ANXA11, MYO5B, SLC17A8, MICAL3, TM9SF4, HMMR, DBNL, CRHBP, TMEM87B, RAB1B, FOLR2, RAB39A, BET1L, WDR81, STXBP1, SPTBN1, SLC9B2, GRK3, LYVE1, REPS2, EHD4, ITGA4, MICALL1, DNM3, RABGEF1, VPS51, BCL2L1, LGI3, DNAJC6, ERGIC1, RHOB, CLTCL1, ITSN2, CDC42SE2, TRAPPC1, EEA1, ITGAV, RHOQ, HEATR5A, KIF13A, TMEM167A, CEACAM1, PIP5K1A, VPS33A, STEAP2, CLEC4M, TMEM50B, ATP6AP1, PHAF1, PLA2G6, TSC2, RAB33B, NKD2, PACSIN3, CFTR, TAFA4, RAB6C, RAPGEF4, FCGR3A, EIF2AK1, PTGDS, EPN3, CLASP1, KIF1C, CATSPERT, TBC1D4, BNIP1, BAIAP3, MYD88, EHD2, ASGR1, EHD1, ATP6V1H, EXOC1, CDK5, GRK4, PIK3CG, SNCA, MICALL2, COG8, TIMD4, RABIF, NSF, ATP6V1C1, VPS18, DEF6, PRKD1, ITGB3, MYO15A, PEF1, MRC2, LRP10, BCAP31, JPT2, FCER1A, MYO1F, TMED9, NR1H3, LEP, ADORA1, FCN2, TRAPPC3, ANK2, ELMO3, ATP6V0A1, ENTREP1, CPNE1, MTMR9, AP3S1, COPB2, ARL6, SNAPIN, RAB3IL1, STON2, BET1, SYTL5, HYOU1, DNM1, RHOV, CSNK1E, CADPS2, FLNA, RABEPK, COPB1, RAB30, PIKFYVE, MYO5A, RCSD1, SNAP47, SH3GL3, PAK1, CECR2, FHIP1B, AP2A2, DNAJC5, ARHGAP1, LAT, NRBP1, SNX1, ERGIC3, SYS1, ABL1, ACKR3, RAB3IP, HTR2B, CHGA, BECN2, AP1G2, CDC42SE1, YES1, FCGRT, CHMP2A, LEPROTL1, TMEM175, CORO1C, LRP12, SEC24D, SNX6, JAGN1, JMJD6, OPTN, ANKRD27, SYK, CTAGE8, YIPF5, BCR, STON1, LMAN2L, DENND10, NLGN1, SRC, SDC1, WASL, MYO6, AP5Z1, TBC1D23, LTAP1, VPS29, SYT3, RAB17, CHMP4C, CXCL16, VPS37A, ARHGAP44, CCZ1B, RPH3A, ITCH, AP1B1, MON2, TGFBRAP1, C17orf75, STX3, SV2A, PINK1, TPH1, TREM2, BBS2, S100A10, VPS53, RAB36, SEC24A, VPS37B, TRIP11, SNX33, SYCN, CD81, RAMP2, LOC107984156, NOSTRIN, INPP5F, CD93, ANXA2, SYT11, PRKCE, INPPL1, ATP6V1G3, EMP2, GOLPH3L, CCL5, MACF1, SNX12, CORO1A, GOLGA5, XKR5, CTAGE15, MON1A, CCDC93, VPS26A, SNF8, SYT7, RAB14, SGSM2, LDLRAP1, VAMP7, AAK1, RAB4B, CAV1, ARL4C, CHMP4B, RAMP1, SCARF1, FGR, TMEM87A, ATP6AP2, ENPP1, PYCARD, SAR1A, ENTR1, CLEC9A, VPS26C, SEC23B, SEC23A, GOSR1, NDP, WIPF3, UNC13A, LRP1, SYNGR1, VPS45, TAPBP, PSEN1, KLRF2, REPS1, SNX7, ABCA1, SDF4, HGS, MYCBPAP, TUB, ATP6V1A, GGA1, DPY30, SPTBN2, HRAS, TMED2, SNX17, LEPROT, ARHGAP25, GRIPAP1, STX6, SNPH, PLD4, NCALD, LEPR, PLEKHM1, LY75, GATA2, RAB11FIP4, GRIP1, NAPB, PRRT2, CHMP7, TFG, UNC13B, TRARG1, FCGR1A, RAC3, CNIH3, RP2, INSR, VTI1B, TRAK1, LRP8, CACNG7, SLAMF1, ITSN1, NPC1, RHOJ, ANXA3, CDK16, SORT1, XKR7, COLEC12, SLC11A1, CPLX4, TLR4, ARC, SLC66A2, LRP5, IGF2R, SNCB, ARCN1, CHML, KCNB1, KIF3B, RER1, THBS1, RAB3B, SIGLEC1, NR4A3, CLINT1, STBD1, SYNJ2, ARL5C, IRF8, COPG1, HIP1, MST1R, VAMP2, MARCO, CHMP5, SYTL1, BRAF, CHM, MEGF10, ITGB1, RGP1, ARHGAP17, MYO1E, PLEKHF1, PIP4K2A, AP4S1, LDLRAD3, VCP, LAPTM5, TINAGL1, SEC31A, WNT7A, WASHC2C, WHAMM, CSNK1G1, SPIRE2, BLOC1S2, CALCRL, CLCN3, CXCR2, CHMP6, LRP1B, TBC1D8B, ADORA2A, NECAP2, COPA, MIB1, MAPKAPK2, SNAP29, HTT, TREX1, DLL1, PICK1, RARA, STX1A, RNF126, RAB34, YKT6, ARL8B, PLPP4, NAPG, TRAPPC2L, PPP3CB, FCN1, RALA, BBS1, STXBP2, STX5, BIN2, RUBCN, AHI1, PGAP1, RAB25, LIPA, PRG4, RAB22A, CSNK1D, UEVLD, KIF1B, PIK3R4, SNCG, KIF17, TPCN1, MESD, ATP6V1E1, SYT17, SYTL3, YIPF7, SCAMP1, CHMP1B, EZR, GGA3, CYTH3, DIAPH3, AP1M2, PIK3CA, RAB5C, TYROBP, CNIH2, SPG11, FNBP1L, OCIAD2, SPTBN4, SORCS1, CPLX1, CACNG3, ARFGEF1, SNX4, VPS37C, CMTM6, VPS39, ESYT2, ACTR1A, GPRASP1, RINT1, RHOU, RAB11FIP1, WDR91, SYTL4, XKR6, CHMP3, SEC22C, ADRB3, RAB27A, AXL, PCLO, CORO7, SH3GL1, NLRP5, AP5M1, RTN3, CAMLG, RAB8B, NLGN2, UVRAG, RAB3A, VPS25, NKG7, EXOC2, MAPKAPK3, CTNNB1, SH3GL2, LRRK2, IER3IP1, M6PR, EPS15L1, ITGB2, ILDR1, RAB3D, MGRN1, RAB27B, SNX3, STAM, PIK3C2A, TRAPPC8, COG5, AP4E1, UBE3A, COG3, IRAG2, MAPK8IP3, LAMP1, HEATR5B, RIN2, ACE2, DENND1A, PLEKHA3, XKR4, PEAR1, CYTH1, LILRB4, ZFYVE27, YIPF4, PDCD6, GOLT1A, TXLNA, WNT3A, COMMD1, TRAPPC6A, DCTN1, BIN3, STX4, SEC16B, SCARB1, VIPAS39, KCNQ3, AP3B1, MYO7A, FAM91A1, GOLT1B, CLN3, SLC18A1, LILRB1, NOD2, GOPC, ATP6V1G2, ARF6, EPHB2, FMN2, STX10, LMBRD1, UBXN6, SEC13, CD36, BICD2, SCAMP3, CAV3, SAMD9, LMAN1, NSG1, USP6NL, SPAG9, EQTN, RIN1, C9orf72, PDLIM7, RAB11B, RAB12, UNC13C, SLC1A1, ARFGAP1, KIF5A, DAB2, BLZF1, TRIP10, MYO1D, KIF16B, ENPP2, VPS9D1, AP3M1, DVL1, TVP23B, AP5B1, CALY, CTAGE1, ERGIC2, YIF1B, TRAPPC6B, TGM2, RHOBTB2, RHOBTB3, RAB2A, CAV2, SYN1, RABEP1, PLPP3, CLNK, SNX8, CCL3, MPPE1, SNX18, VAMP8, SYT13, STX17, RAB6B, ANK1, PXK, KDELR1, TBC1D20, SCAP, VPS8, CTSL, MARCHF2, APOBR, ITGAM, SCFD2, AGAP2, EXOC4, MFSD2A, CBL, SYT1, NAGLU, TMEM115, TMCC1, RAB11FIP3, UNC119, CUL3, DNAJC13, CACNG5, HAVCR1, ZFYVE16, IFT27, CHMP2B, RAB3C, CD14, AP1S2, ARL4A, ARR3, TRAPPC10, AP1G1, MYO1H, PLIN3, VPS35L, VPS36, LYST, GOLGA7, LRP4, RASGRP1, CPLX2, CUBN, SGSM3, LDLR, EIPR1, VPS28, SSC5D, SRPX, SQSTM1, MAGEL2, GOSR2, SYTL2, PECAM1, EXOC6B, CCDC22, TSNARE1, RALBP1, CACNG2, ACAP2, ARL17A, MITD1, CREB3L2, TMED4, WASHC3, ARL4D, ABCA7, SPIRE1, MYH9, COG7, ANXA8, VAV2, RABGAP1L, CLCN5, LAMTOR1, NLGN3, KALRN, MARCHF3, TMEM108, EXOC3L4, CD209, ARFGEF2, GTF2H2, HSPG2, HCK, RIMS4, SCARA5, SNX5, RAP1B, STX1B, POPDC1, AP1M1, MTMR6, TBC1D14, DNM1L, AP1S1, PLA2R1, FKBP15, DENND1C, PPFIA3, TICAM2, VPS13C, RAB8A, CXCL8, ARF4, SEC22B, GPR15LG, STXBP3

Column: mmc2.xlsx-Sheet1-Unnamed_49; mmc2.xlsx-Sheet5-Unnamed_6
Genes (1287): GABRB3, ATP6V0E1, CACNB2, SLC2A1, SLC35B1, SLC25A15, ABCA13, ABCD2, SLC13A2, SLC1A3, SLC17A2, PLP2, GABRR3, SCARB1, SLC35D2, TSPOAP1, SVOPL, SLC12A4, GHITM, SLC4A7, CNGB3, TMEM120A, NDUFV2, TMC1, KCNK18, KCNA1, KCNMB1, SLC22A6, TRAM1, SLC52A1, C2CD5, SLC5A9, ATP6V1H, NDUFB9, CHCHD4, UQCRH, ATP2B4, DDIT3, ATP6V1C2, ZDHHC13, KCNMA1, SLC28A2, CCR5, NDUFA5, GPHRA, SLCO1B3-SLCO1B7, ABCD1, ATP13A1, TPCN2, SLC25A22, KCNJ5, F2R, LASP1, SLC1A4, SCNN1A, SLC51A, SLC35E3, SLC35A5, KCNJ1, GABRE, ATP2B1, SNAP25, SLC8B1, SFXN2, NPPA, SLC30A9, SLC22A4, BCL2, COX4I1, CEACAM1, LONP2, LRRC8C, SLC23A2, GRIN3B, SLC46A3, SLC36A4, RYR3, SLC41A3, TRPV4, OSR1, SLC44A5, MAPK14, SLC13A3, GET3, PLCB3, SLC4A4, SLC31A1, SLC26A11, SLC16A8, SLC10A1, SLC19A1, ATP6V1C1, SLC17A4, TMEM165, SLC45A2, ANO5, MT-ND4L, GABRR2, CLCA4, NDUFA1, CALHM3, SLC7A9, SLC35D1, SLC6A2, AQP9, ATP2A2, SLC25A21, HCN3, MT-CO2, CLCNKB, SESN2, TMEM109, SEC61A1, HPN, PKDREJ, CACNA1C, CNNM3, ABCG2, SLC26A7, SLC22A10, TTYH1, SLC22A25, SLC35E4, CACNB3, ITPR1, VDAC3, ABCA6, SLC25A23, PMPCB, KCNE1, SLC37A2, ATP5F1B, KCND1, ABCA1, SLC6A16, LRRC52, SLC1A7, ATP6V0D1, SLC2A4, SLC9A5, ATP2A1, CHRNB3, CLCN3, SLC25A4, NALF1, SLC24A3, PAM16, KCNK10, SLC12A6, GC, TRPV6, GJB3, SLC3A1, OTOP2, SLC4A2, PTK2B, KCNA7, CACNA2D2, ADAMTS8, TRPC7, NEDD4L, GRIA2, KCNT1, CPT1A, NOX5, UMOD, CCL3, SLC39A9, SLC11A2, ATP4B, SLC25A48, ABCC2, HTR3E, SLC33A2, LETM1, BEST1, TRPM8, MMGT1, ABCA8, HPSE, KCNJ6, ATP5PO, FXYD4, ABCG1, ANO7, GJB7, NIPA2, ABCD4, PLCH2, SCN2B, NDUFA8, CCR7, KCND2, SLC34A1, SLC25A5, MIP, PPARD, GJA4, KCNK3, SLC2A12, SLC35F6, SLC2A3, RHCE, KCNIP3, TCN1, DRD2, RNASEK, CACNA2D3, KCNS3, TMEM63A, SLC25A52, SLC25A29, TUSC3, HAMP, BHLHA15, SLC36A1, SLC30A4, OSCP1, LRP2, NTSR1, COX7B, CALHM4, HCN1, ATP6V1G2, KCNG4, CHERP, SLC39A3, SLC12A1, MCL1, KCNB1, SERINC5, SLC12A8, SLCO1C1, SLC35A4, SLC25A31, CLN8, GPR155, SLC2A9, BEST3, PEX5L, TIMM17A, SLC27A5, DNAJC19, MPC2, NDUFA2, SLC7A3, SLC37A1, SLC15A4, LRP5, SLCO4A1, ORAI1, SVOP, SLC38A2, KCNIP4, CLN3, PGRMC2, NDUFC1, ATP5F1E, ABCC8, TIMM50, CACNA1G, SLC16A2, ATP2B2, SLC39A8, PEX13, EDN3, SLC16A1, ABCA2, CLIC4, KCNJ11, ATP4A, KCNQ1, CHRNB1, SLC26A4, CTNS, AP3D1, KCNQ3, GABRA3, MRPL18, GJA3, PEX12, TCN2, ATP6V0D2, TOMM40, PKD1L2, GRID1, HTR2A, NDUFA7, SLC16A4, SLC39A10, SLC16A9, SLC34A3, SLC22A2, P2RX5, LRRC8D, PANX2, GABRA6, UNC80, GABRB2, DNLZ, RNF185, SCN7A, SLC11A1, KCNK6, ANO4, SLC4A1, SLC2A8, SLC17A8, SLC9A1, ATP7A, SHROOM2, GPM6A, ATP8B2, CLCN4, SLC27A4, CLDN17, DISP2, SLC18A3, KCNA5, CHRNA1, KCNQ5, CACNA1D, CACNG6, SLC60A2, GABRQ, SLC4A3, TSC1, ATP2C1, CATSPER2, SLC9B2, ATP6V1D, MT-ND5, SLC33A1, PACC1, ATP6V1E1, CLCN2, HTR3C, STRA6, AQP10, ATP1B1, SCN4A, SLC6A6, SLC8A1, SLC43A3, ATP6V0E2, NDUFS6, SLC1A2, TRPC3, CLIC6, NDUFS2, SGCB, ANO1, ABCB4, SLC4A8, SLCO3A1, CLCN6, MT-ND4, NNT, EDN1, MPC1, TMC7, UQCR10, SLC52A3, ZDHHC7, LCK, CALHM1, GABRG1, SLC25A38, ATP6AP1, SLC9A3, ATP8B1, SLC39A2, NDUFS4, MT-ND6, SLC17A3, SLC6A1, SLC10A5, ABCG5, MFSD2A, NOX1, SLC28A3, OTOP3, GRIN2D, BAK1, VDAC1, ATP11C, KCNJ13, KCNE5, SCNN1G, SCN3B, SLC12A2, PDPN, SLC1A6, ANO10, HTR2C, SLC39A1, SLC25A47, KCNK7, SLC16A10, KCNB2, SLC67A1, GJA1, ITGAV, ORAI2, SV2A, SEC61A2, PANX3, RHBG, KCND3, SLC49A3, CACNG2, SLC7A7, SV2B, SLC22A16, TMC5, SLC35B2, SLC7A10, SLC25A25, SLC35E1, SLC18A2, TMEM63C, SLC1A1, NALCN, MCOLN3, ATP13A4, KCNJ15, KCNJ8, NDUFS5, TTYH3, PNPT1, MCOLN1, ATP5MC3, SCNN1B, GRIN2B, GJB2, KCNJ3, SLC24A5, CCL21, GRID2, LRRC8E, KCNK9, MICU1, SLC35A3, SLC43A2, SLC25A13, ATP13A5, SLC43A1, ABCC9, MT-CO1, PEX5, SLC25A27, ATP2C2, SLC13A5, PEX6, MT-ND2, CLCN5, SLC17A7, SLC25A30, KCNH5, CLCA1, TIMM44, SLC45A3, ZACN, SLC2A5, SLC9A4, NIPAL4, CACNA2D4, SLC2A10, SPNS3, TRIM37, EMB, GRIN2A, ABCA3, SLC24A4, GABRR1, ADRA1A, KCNH4, NCS1, KCNF1, ANO2, CHRNA10, GJC3, UCP2, SLC7A8, JPH1, ATP10A, GLRA1, SLC26A1, POU3F3, CACNG1, LRRC8B, SLC41A1, ATP1B3, WNT3A, ATRAID, SLC4A10, PEX10, MT-ND1, SLC6A9, CLCC1, SLC2A2, SLC22A24, P2RX7, KCNC2, MCUR1, ABCD3, TMEM38B, SLC71A1, GLRA2, COXFA4, ABCA10, COX7A2L, AQP5, CACNG7, HTR3D, SLC39A6, SLC5A7, AIFM1, SLC9A2, SLC39A13, CHRNA6, KCNA3, KCNK12, P2RX6, SCN9A, SLC16A3, RASA3, SLC30A6, PKD1L1, SLC35G1, ABCB6, SLC30A8, MPEG1, GABRD, SLC25A37, CHRNA2, CLCN7, CLDN4, KCNJ2, ATP6AP2, AQP12A, KCNU1, ATP6V1F, SEC61G, PRF1, SLC35D3, ATP1B2, SLC25A10, LRRC55, GJD2, TRPV2, SLC36A3, GSDMD, SLC25A11, CLCA2, SLC22A12, COX5A, ANO8, COX15, SLC16A14, ATP6V0A4, SLC38A3, SFXN1, DRD1, ABCC11, SLC26A3, FXYD6, SLC29A1, UQCRC1, NDUFB4, SLC13A1, RHAG, COX5B, DISP1, CHRNB4, GP1BA, SLC5A12, XCL1, FASLG, PTPRC, NDUFS3, GABRP, FXYD1, KCNQ2, P2RX3, SLC5A4, KCNC1, COX7A1, SLC17A1, CPT1B, PIEZO1, KCNE4, SLC22A8, CNNM1, TCIRG1, SLC38A10, OCA2, SLC47A1, AQP8, KCNJ10, NDUFB5, NDUFB8, KCNH3, ABCB11, NDUFB10, WWP1, CACNG4, CHRNA3, SLC37A3, CPLX1, ATP6V1G1, GABRA5, STK39, KCNC4, CYB561A3, SLC38A11, SPNS1, CYBB, HVCN1, CD36, NDUFB1, PKD1, SLC34A2, SLC7A14, SLC46A2, RHCG, ABCC4, AQP12B, TRPC6, ABCB9, SCN10A, TOMM40L, KCNK15, ABCA12, TMC6, ATP5MGL, S100A6, PANX1, SLC2A7, COX8A, MAGT1, CALHM5, NDUFA3, SLC22A11, SLC26A9, CATSPER3, ABCB5, TRPM4, KCNA6, SLC25A36, SLC15A3, SLC2A14, SLC35B3, SLC25A14, SLC25A6, KCNAB2, HTR3B, PKD2, SLC44A2, WNK4, SLC16A5, SLC5A5, SLC9A6, AFG3L2, SCN8A, MRS2, AZGP1, PEX26, NALF2, SLC18B1, ATP5PB, SCN4B, SLC22A9, SLC6A7, SCN2A, BAX, CNGA4, SLC47A2, PLCG2, JPH4, SLC35C1, SEC62, KCNMB3, KCNN1, SLC25A28, GJA8, SLC44A3, KCNMB2, TMCO1, AQP2, GRPEL2, TMC4, SLC41A2, NIPAL1, TAP2, CFTR, SLC75A1, SLC24A2, KCNK17, AQP7B, SLC30A5, NDUFC2, SCN11A, ARL6IP5, SLC30A10, SLC38A9, SLC39A5, PEX1, VDAC2, SLC13A4, SLC36A2, MT-CYB, SLCO2A1, SLC28A1, CBLIF, TTYH2, LRRC26, GP1BB, PIEZO2, SLC9D1, SLC25A53, MAIP1, CHRNA9, SV2C, TST, GABRG2, CLIC1, UCP1, ANXA6, SLC30A7, SLC22A15, TIMM23B, ABCA4, SLC35F1, EDNRB, AQP3, TMED10, RTN2, SRP54, SLC25A3, GRIA3, MCOLN2, ATP5MC1, SLC35B4, SLC10A7, SLC7A5, CHRNB2, CLCN1, SLCO1B3, SLCO5A1, PEX7, SLC35F2, ATP8A1, KCNJ9, SLC67A2, FKBP1A, TRAM2, NDUFV3, SIDT2, KCNIP2, SLC5A11, SLC18A1, RYR1, COX4I2, SLC22A1, CHRNA4, CCDC51, GLP1R, TRAM1L1, SLC5A6, SLC32A1, FGF2, ABCA7, SLC16A13, SLC15A5, DNAJC15, SLC22A14, HCN4, KCNJ16, AQP1, SLC9A7, TMEM150C, SLC35H1, SLC25A18, GJB4, SLC25A39, AQP4, SLC25A42, CCT8L2, CACNA1A, SLC61A1, CHP1, SHOC2, SIDT1, SLC2A13, GLRB, PLCH1, TRPM3, NDUFS7, SLC29A4, NDUFV1, AP4M1, MT-ATP6, GJA9, NHERF1, ATP13A2, TRPA1, SLC46A1, SLC5A3, CALHM6, PEX16, SLC25A17, SLC27A1, HSPD1, GP9, SLC22A7, ABCC12, CPT2, KCNMB4, SEC63, SLC22A3, CDH17, MT-ND3, SLC25A24, CNGA1, SLC25A2, SLC25A44, SCN1A, SLC60A1, ABCC5, HSPA5, GSDME, CNNM4, SLC3A2, SFXN4, SLC1A5, SLC25A26, ABCC10, CHRNA7, SLC39A14, MICU3, SLC25A32, SLC25A16, SLC50A1, NDUFA6, SLC7A6, SLC20A1, GRIA4, ABCB7, SLC48A1, C1QTNF12, SLC26A8, FLVCR1, LOC102723475, SLC38A4, TIMM23, SLC6A20, ASIC3, ATP11B, CACNA1B, KCNT2, PKD2L1, HTR2B, ATP5MC2, SLC38A8, SLC9C2, AQP11, TMEM144, TMEM38A, BNIP1, MCU, CACNG8, SLC22A17, CPLX3, ABCG4, KCNH2, CNGB1, SMDT1, ASIC5, SLC6A4, UQCRFS1, XPR1, P2RX4, TMEM163, SLC8A2, LRP6, KCNV1, BEST4, RAB4B, PEX2, GABRA2, SLC9A8, SLC10A2, KCNC3, CYC1, ATP1A1, SLC25A51, GPHRB, GFAP, PLLP, ATP5F1C, ITPR2, ABCB8, SLC44A4, KCNG2, CACNA1H, ATP6V0A1, SLC6A15, ATP5F1A, ATP6V0B, SCNN1D, SLC35A2, HTR3A, SLC27A6, ATP5PF, SLC15A2, ATP6V1B1, ATP6V1E2, BEST2, SLC38A5, ATP7B, GABRG3, ABCB10, GRIA1, CACNA1S, KCNK13, BCR, TMEM266, ATP5MG, ATP1A4, SEC61B, KCNA10, TRPV1, ANXA9, SLC4A5, XCR1, SLC25A19, TRDN, JPH3, SLC25A20, SLC6A14, SLC29A3, SLCO6A1, FLNA, ATP6V1B2, SLC8A3, GABRB1, SLC29A2, GJB6, SLC6A12, CHRNG, KCNG1, SLC2A11, NDUFB7, TRPC4AP, SLC6A18, SLC7A1, ATP6V0A2, GRIK5, SLC6A17, SLC7A4, TRARG1, RBP4, SLCO2B1, SLC35E2B, ANO9, NIPAL2, GJB5, NDUFA9, SLC10A4, TIMM22, IBTK, SLC7A2, SLC14A2, GRIK3, SLC5A1, SLCO4C1, SLC22A13, NDUFB2, CNNM2, CYBRD1, SLC17A6, SLC10A6, ANXA2, GJD3, SLC16A11, SLC6A11, HCN2, SCN5A, DCD, SLC7A11, ORAI3, SLC39A4, SLCO1A2, GRPEL1, RHD, AKR1C4, FKBP1B, SLC5A2, P2RX2, SLC4A9, SLC22A23, SCN1B, CACNA1E, CACNG5, CUL5, SLC25A43, KCNJ18, SLC66A1, SLC15A1, PRAF2, PLCB1, SLC52A2, PKD2L2, RTBDN, SLC12A7, GP5, SFXN3, SLC51B, SLC25A12, SORT1, PLCB4, KCNE2, GJA5, SLC26A5, SLCO1B1, MFSD2B, SLC5A10, SLC35D4, GRIN1, ASIC4, KCNS2, SLC17A9, CLIC5, TRPV3, SLC6A5, AQP6, ATP13A3, TOMM70, SLC16A7, ANKH, DMAC2L, TIMM21, ATP5ME, TOMM20L, SLC14A1, SLC19A2, TMEM120B, SFXN5, CYB561D1, SLC4A11, PDZK1, SLC10A3, KCNA4, ABCC3, APOL1, MLC1, ATP2A3, SLC22A5, CASR, KCNH8, CNGA3, ACACB, PEX14, CLDN16, FXYD5, SLC25A1, SLC6A19, PPBP, KCNIP1, ATP5MF, BSND, KCNN2, NDUFB3, FXYD2, CATSPER4, STEAP2, NDUFA12, KCNAB1, KCNK1, SLC25A41, PLCE1, SLC25A40, ABCA5, KCNN3, TOMM7, SLC25A45, CACNB1, SLC12A9, TAP1, TPCN1, SLC9C1, SLC22A31, ATP12A, KCNJ14, SLC5A8, KCNE3, SLC71A2, CHRNE, SLC39A7, CLCNKA, USP9X, CACNA2D1, GJB1, GRIN3A, SLC9B1, ATP6V1G3, ATP5F1D, DHRS7C, KCNK5, NIPAL3, ABCC6, CLIC2, ANO3, CALHM2, GRIK4, SLC7A13, CACNB4, PLCD1, NDUFS1, CATSPER1, ADCY10, ATP6V0C, ATP6V1A, KCNS1, TRPC5, RYR2, TMC2, TMEM37, PLCB2, ATP1A3, PLCG1, HPX, TMC3, SPNS2, NDUFS8, SLC16A6, P2RX1, TRPC1, TRPV5, SLC45A4, ITPR3, EDNRA, KCNG3, SLC25A33, GJE1, NOL3, JPH2, LRRC38, GJD4, STIM2, ATP2B3, RNF5, SLC26A2, SLC9A9, SLC35A1, MICU2, CYB5A, SLC40A1, CHRFAM7A, SLC12A5, SLC26A6, ABCG8, SLC37A4, CLIC3, OTOP1, GJC2, SLC12A3, KCNV2, OPRM1, SLC30A1, SLC31A2, ZFAND2B, SLC24A1, NMUR2, PSEN1, NDUFB6, AQP7, SCARA5, GRIN2C, BLOC1S3, SLC44A1, GABRA1, ASIC2, UCP3, FLVCR2, SLC39A11, TRPM6, SLC30A2, ATP10D, GLRA3, BCL2A1, SLC6A13, FXYD3, SCN3A, KCNAB3, CACNG3, COX6B1, HNF1A, KCNN4, GSDMA, CYB561D2, KCNJ12, PKD1L3, ATP5PD, RALBP1, ROMO1, SLC23A3, MFSD8, GABRA4, ASIC1, TIMM17B, KCNH7, GRM1, ABCA9, CHRNA5, FXYD7, MT-ATP8, MFSD1, KCNK16, CCL19, ERO1A, SLC38A1, SERINC3, MPV17, GRIK1, SLC2A6, SLC35F4, TRPM7, LARGE1, SLC6A3, KCNH1, TMEM175, GRIK2, KCNQ4, TMEM63B, NIPA1, SLC17A5, KCNJ4, ANO6, CHRND, SLC6A8, TOMM22, MT-CO3, TRPC4, SLC19A3, ABCB1, TRPM2, SLC38A7, SLC23A1, VDR, GJC1, HTR1B, KCNH6, CDC50A, KEL, SLC38A6, TRPM5, MFSD12, KCNA2, ABCC1, NDUFA10, TMC8, MCUB, SLC27A2, SLC39A12, TRPM1, CACHD1, SLC30A3, KCNK2, SLC16A12, ATP1A2, SLC45A1, WNK1, GAS6, LRRC8A, GJA10, CNGA2, SURF1, MPC1L, KCNK4, ATP1B4, CACNA1F, TOMM20, SLC20A2, CACNA1I, TSPO2
